Paper: PMC9672046 (part 2 of 2)
Source: Rummagene, which extracts columns of genes from supplementary tables. Genes are given as human symbols even where the study used another organism, and not in the table's order.

Column: 41598_2022_24211_MOESM2_ESM.txt--HGNC_ID
Caption: of variants from 29,958 to 3,445, which are presumed to be somatic (Supplemental File **S1**)  Supplementary Information 1
Genes (1742): A2M, AAK1, AAMP, ABCA7, ABCB6, ABCC5, ABCD1, ABCE1, ABCF3, ABCG2, ABHD14A-ACY1, ABL1, ABR, ACACA, ACACB, ACAD11, ACADS, ACADVL, ACD, ACER2, ACO1, ACRBP, ACSBG1, ACSF3, ACSM3, ACTA1, ACTR2, ADAMTS12, ADAMTS7, ADAMTSL1, ADAMTSL2, ADAMTSL4, ADCK2, ADCK5, ADCY3, ADGRA2, ADIG, ADNP, ADPRHL1, ADRA1D, ADRB1, AGBL1, AGFG1, AGO2, AGO3, AGO4, AGRN, AGT, AHNAK, AHSG, AK2, AK3, AKAP13, AKAP8, AKAP9, AKR1B15, ALDH7A1, ALG13, ALMS1, AMACR, AMD1, AMHR2, AMY2B, ANAPC5, ANGPTL1, ANK2, ANKMY1, ANKRD11, ANKRD20A1, ANKRD30B, ANKRD33, ANKRD36C, ANKRD60, ANKRD9, ANO1, ANXA8L1, AP2A2, AP2M1, APBB1, APBB1IP, APOB, APOBEC3A, APOE, APOH, AQP2, AR, ARAP1, ARAP2, ARHGAP11A, ARHGAP20, ARHGAP29, ARHGAP39, ARHGAP42, ARHGAP45, ARHGAP5, ARHGEF1, ARHGEF26, ARHGEF3, ARHGEF39, ARID1A, ARID1B, ARID2, ARID3A, ARID5A, ARK2N, ARMH4, ARNT, ARRDC5, ASAH2, ASAP2, ASB11, ASB6, ASCL1, ASIC5, ASPN, ASTE1, ASXL3, ATAD2, ATAT1, ATE1, ATG4B, ATG7, ATM, ATN1, ATP10B, ATP10D, ATP11A, ATP11C, ATP13A3, ATP13A4, ATP1A3, ATP5F1A, ATP9B, ATXN1, ATXN1L, ATXN2, ATXN3, B3GAT3, B4GALNT4, BAG5, BAG6, BAIAP3, BBS9, BCAR1, BCL11B, BCO2, BCOR, BCORL1, BCS1L, BDKRB2, BECN2, BEND6, BEND7, BEST1, BHLHA15, BHLHE22, BIRC6, BLTP3A, BMP6, BPTF, BRAT1, BRCA2, BRD10, BRD3, BRD7, BRD8, BRINP2, BRPF1, BSG, BSN, BSPRY, BTBD2, BTBD3, BTN3A1, C11orf87, C17orf107, C18orf63, C1QA, C1QL4, C1orf115, C2CD2L, C2CD5, C4orf54, C8orf74, C8orf89, C9orf50, CA13, CAAP1, CACNA1A, CACNA1C, CACNA1F, CACNA2D1, CACNA2D4, CACNB2, CALHM3, CALR3, CAMSAP2, CAMSAP3, CAMTA2, CAND2, CAPN14, CAPN2, CAPRIN1, CARD10, CASKIN2, CASR, CATSPERB, CCAR2, CCDC106, CCDC175, CCDC177, CCDC187, CCDC28A, CCDC59, CCDC61, CCDC66, CCDC8, CCDC85C, CCHCR1, CCL4L2, CCND1, CCNK, CCS, CD163L1, CD1B, CD1C, CD24, CD2BP2, CD5L, CDC27, CDC42EP3, CDC5L, CDH24, CDHR1, CDHR4, CDK11A, CDK11B, CDK8, CDRT15, CELF4, CELSR2, CELSR3, CENPL, CENPVL3, CEPT1, CES1, CFAP107, CFAP251, CFAP74, CGB5, CHD1, CHD6, CHD8, CHI3L1, CHIT1, CHRD, CHRDL1, CHRM1, CHRNB2, CIDEA, CIITA, CIMIP1, CKAP2, CKAP2L, CLASP1, CLCA4, CLCF1, CLCN4, CLDN2, CLEC18B, CLINT1, CLIP1, CLRN2, CLSTN3, CMTR2, CNIH1, CNN1, CNNM2, CNOT2, CNST, CNTN4, CNTN5, CNTNAP3, CNTNAP3B, CNTNAP5, COL13A1, COL18A1, COL25A1, COL4A3, COL4A6, COL5A1, COL6A3, COL9A1, COLEC10, COP1, COPB2, COPE, COPG2, COX15, COX18, CPNE2, CPNE3, CRACD, CRAMP1, CRB2, CRELD1, CRLF2, CRY2, CRYGA, CRYL1, CSAG1, CSF1R, CSGALNACT1, CSMD2, CSMD3, CTAG2, CTCF, CTSA, CTSB, CUL5, CWC22, CWC25, CWF19L2, CX3CL1, CYB5R4, CYP21A2, CYP2C19, CYP2D7, CYP3A5, CYP4F2, CYP4F3, CYP51A1, CYP7A1, CYSRT1, CYTIP, DARS2, DCAF1, DCAF12L2, DCAF15, DCAF8L2, DCDC1, DCUN1D5, DDIT3, DDX31, DDX3Y, DEDD2, DENND3, DENND4B, DERL3, DGCR2, DGCR8, DGKI, DHRS4, DHX34, DHX57, DIAPH2, DICER1, DLGAP3, DLX6, DMGDH, DMTF1, DNAH1, DNAH11, DNAH12, DNAH2, DNAH5, DNAH7, DNAH8, DNAH9, DNAI7, DNAJA1, DNAJB6, DNAJC1, DNAJC22, DNAJC5G, DNHD1, DNMT1, DNMT3A, DOC2B, DOCK10, DOCK3, DOCK5, DOCK8, DOT1L, DPEP3, DPP3, DRC11L, DRC7, DRGX, DROSHA, DSEL, DSG1, DST, DTNA, DUOX1, DUX4, DVL3, DXO, DYM, DYNC2H1, DYRK1A, DYRK4, DYSF, E2F4, EBI3, ECHS1, EDA, EEF1D, EFCAB7, EFCC1, EFNA5, EFR3B, EFTUD2, EGLN3, EGR4, EHD1, EHD2, EHMT2, EIF3L, EIF5B, ELFN1, ELK3, ELOVL2, ELP2, EMILIN1, ENO4, ENPP7, EP400, EPCIP, EPHB6, EPN1, EPN2, EPPK1, EPS15, ERBB4, ERFE, ERN2, ESPL1, ESR2, ETFA, ETS1, EVC2, EXD3, EXO5, EXOC2, EXOSC10, EXOSC7, EXOSC9, EYA4, F2, F2RL3, FADS6, FAHD2A, FAM114A1, FAM169A, FAM181A, FAM186A, FAM236C, FAM43B, FAM47B, FAM47C, FAM86B1, FAM90A1, FANCM, FASTKD1, FASTKD4, FAT1, FAT2, FAT3, FBN3, FBXL14, FBXL18, FBXL4, FBXL6, FBXO24, FBXO47, FBXW10B, FBXW8, FCGBP, FCHO1, FCHO2, FCRLB, FDFT1, FDPS, FEM1A, FER1L5, FER1L6, FGD1, FGF16, FGFR2, FHDC1, FHL1, FHOD3, FILIP1L, FIZ1, FKBP6, FLG, FLNA, FLT3LG, FMNL2, FN1, FNDC7, FNIP1, FOLR3, FOXB2, FOXD4L4, FOXD4L5, FOXD4L6, FOXF1, FOXF2, FOXH1, FOXI3, FOXM1, FOXO6, FOXRED1, FRAS1, FREM2, FRG2C, FRMD1, FRMPD1, FRS3, FSCN2, FTL, FYB2, FZD3, GAA, GABRA5, GAGE10, GAGE13, GALNT11, GANC, GAPVD1, GARIN5A, GCC2, GDF9, GFM2, GLE1, GLI1, GLIS1, GLS2, GLT8D2, GMFB, GNG11, GNL3, GOLGA2, GOLGA6B, GOLGA6L1, GOLGA6L10, GOLGA6L2, GOLGA6L4, GOLGA6L6, GOLGA6L9, GOLGA8F, GOLGA8H, GOLGA8K, GOLGA8M, GOLGA8N, GOLGA8R, GON4L, GPAT4, GPI, GPR180, GPR19, GPR20, GPR50, GPRIN1, GPRIN2, GPSM1, GRAMD1B, GRIA4, GRID2IP, GRIN2A, GRINA, GRIP2, GRK6, GRM1, GRM4, GSC, GSE1, GSTT2B, GTF2IRD2, GTF3C5, GTPBP2, GTPBP6, GTSE1, H2AC14, H2AC25, H2BC15, H3C6, H4C8, HAS2, HCFC1, HCK, HCN1, HDIP1, HECA, HECTD1, HEPH, HERC2, HERC4, HIC2, HLA-DQA2, HLA-DQB2, HLA-DRB5, HMCN2, HMG20B, HNRNPUL2, HOMER3, HOXA1, HOXA11, HOXB1, HOXC6, HRH3, HS3ST4, HSD3B2, HSFX2, HSP90AA1, HSPA1L, HSPA2, HSPA8, HSPB3, HTT, HUWE1, HYAL3, HYDIN, ICE1, IFFO1, IFI27, IFIH1, IFNGR1, IFT20, IGF2R, IGFL4, IGSF9, IHH, IL13RA2, IL18BP, ILDR2, ILK, IMPA2, IMPDH1, IMPG2, INF2, ING1, INPP5D, INPP5F, INPPL1, INSR, INTS1, INVS, IPMK, IPO9, IQCJ-SCHIP1, IQSEC1, IRF1, IRF2BP2, IRF4, IRS4, ISYNA1, ITGB7, ITGB8, ITPKA, ITPKB, JAK1, JCAD, JKAMP, JUN, KANK2, KANSL1L, KASH5, KATNAL2, KCNB2, KCNE1, KCNG4, KCNH8, KCNJ18, KCNJ9, KCNK5, KCNMA1, KCNMB2, KCNN3, KCNN4, KCNQ1, KCNQ5, KCNV2, KCTD1, KCTD18, KDM2A, KDM5D, KDM6B, KIAA0825, KIAA1549, KIAA1671, KIAA1958, KIAA2012, KIAA2013, KIF17, KIF1A, KIF1B, KIF1C, KIFAP3, KIR2DL1, KIR2DL3, KIR2DL4, KIR2DS4, KIR3DL1, KIR3DL2, KIR3DL3, KIRREL2, KISS1, KL, KLF18, KLHDC8A, KLHL15, KLHL17, KLHL24, KLHL3, KLHL30, KLHL34, KLKB1, KMT2B, KMT2D, KNDC1, KNG1, KPTN, KRR1, KRT18, KRT2, KRT28, KRT4, KRT6B, KRTAP1-3, KRTAP10-5, KRTAP10-6, KRTAP10-9, KRTAP17-1, KRTAP2-2, KRTAP4-11, KRTAP4-5, KRTAP4-7, KRTAP5-1, KRTAP5-10, KRTAP5-11, KRTAP5-3, KRTAP5-5, KRTAP5-7, KRTAP5-8, KRTAP9-1, KRTAP9-9, LAG3, LAMA1, LAMA2, LAMA5, LARGE1, LARP4, LARS2, LCE1F, LCE4A, LCT, LDOC1, LENG8, LENG9, LGALS8, LGR4, LILRA1, LILRA2, LILRA4, LILRA6, LILRB1, LILRB2, LILRB3, LIMK2, LMF1, LMNB1, LNP1, LNX2, LONRF2, LOXL3, LPAR2, LPIN1, LRP2, LRP5, LRRC37B, LRRC41, LRRC4B, LRRC7, LRRC8D, LSR, LTK, LTV1, LURAP1L, LUZP4, LYPLA2, LZTR1, LZTS2, MACC1, MACF1, MACO1, MACROD1, MACROD2, MADCAM1, MADD, MAG, MAGED1, MAGEH1, MAMDC4, MAMLD1, MAN1C1, MAP1S, MAP3K1, MAP3K14, MAP3K19, MAP7D3, MAPK7, MAPRE3, MAST2, MATN2, MBD2, MBD6, MBOAT2, MCFD2, MCHR2, MCM2, MCTP2, MDGA2, MDN1, MECP2, MEF2D, MEFV, MEGF6, MEIS1, METTL22, METTL2B, METTL4, MEX3C, MFAP1, MFN2, MFSD11, MGAT5, MGAT5B, MGLL, MGRN1, MICA, MICAL2, MICAL3, MICU1, MID1, MIDEAS, MIER3, MISP, MLC1, MLIP, MLLT1, MMP21, MN1, MNDA, MNS1, MOBP, MORC4, MPDZ, MRC1, MRGPRX1, MRGPRX3, MROH7, MRPL24, MRPL28, MRPL30, MRPL33, MRPL38, MRTFA, MSH2, MSH3, MSH6, MTCH2, MTCL1, MTFR1L, MTNR1A, MTRR, MTSS2, MTTP, MUC1, MUC12, MUC16, MUC19, MUC2, MUC21, MUC22, MUC3A, MUC4, MUC5AC, MUC5B, MUC6, MUSK, MX1, MXRA8, MYBBP1A, MYBL2, MYBPH, MYCT1, MYD88, MYO15B, MYO16, MYO19, MYO3A, MYO5C, MYO6, MYOM2, MYORG, MYT1L, N4BP2, NADK, NANOGP8, NARF, NBEA, NBEAL2, NBPF1, NBPF10, NBPF11, NBPF12, NBPF14, NBPF15, NBPF20, NBPF26, NBPF9, NCAN, NCKAP1L, NCKIPSD, NCOA3, NCOA5, NCOR2, NEB, NECTIN3, NEDD9, NEFH, NEIL1, NEK10, NEK9, NES, NETO1, NEU1, NFASC, NFAT5, NFATC4, NFKB2, NFX1, NGF, NHLH1, NHLRC2, NHS, NIBAN2, NKAP, NKX1-1, NKX2-5, NKX2-6, NLGN4Y, NLK, NLRX1, NME7, NMUR1, NOL4L, NOM1, NOMO2, NOP14, NOP9, NOS1, NOSTRIN, NOTCH1, NOTCH4, NPAS4, NPIPB12, NPIPB15, NPIPB4, NPIPB7, NPR2, NPY4R2, NR1I2, NR2C2, NR4A1, NRCAM, NRG1, NRXN2, NRXN3, NSD1, NSRP1, NSUN2, NT5C1B, NT5C2, NT5DC2, NTMT1, NTNG2, NUMA1, NUP133, NUP58, NUP88, NUS1, NUTM1, NUTM2E, NUTM2F, NWD1, NXPE3, NXPH3, NXPH4, NYAP1, OAS2, OAZ2, OBP2B, OBSCN, ODAM, OGFOD2, OMG, OR10A5, OR10G2, OR10T2, OR11G2, OR11H1, OR11H2, OR11H7, OR11L1, OR1E2, OR2F1, OR2T29, OR4C11, OR4C13, OR4C3, OR4F6, OR4K3, OR4N2, OR51B6, OR51E2, OR5AC2, OR5T1, OR6C70, OR6C75, OR6P1, ORAI1, ORMDL1, OSBPL6, OSR1, OTOF, OTOGL, OTOL1, OTOP1, OTUD1, OTUD7A, OXCT1, OXR1, PABPC4, PACSIN1, PAK1, PAK6, PALM2AKAP2, PALS2, PARP6, PAWR, PAX1, PAXBP1, PC, PCBP4, PCDH1, PCDH11Y, PCDH12, PCDH19, PCDH8, PCDHA4, PCDHB11, PCDHB14, PCDHB15, PCDHB16, PCDHB2, PCDHB3, PCDHB4, PCDHB9, PCDHGA10, PCDHGA2, PCDHGB4, PCDHGC5, PCF11, PCNT, PCNX2, PCNX3, PCSK4, PCYOX1, PDCD7, PDE3A, PDE4DIP, PDGFB, PDP2, PDZD4, PECAM1, PEG10, PEG3, PER3, PEX5L, PFAS, PFKFB3, PGAM4, PGAP6, PGGHG, PGM2L1, PGM5, PHACTR1, PHACTR2, PHF2, PHF23, PHKA2, PHLDB2, PHLPP1, PIAS2, PIEZO2, PIGA, PIK3C2B, PIK3CA, PIK3CG, PIK3R6, PIP4K2A, PITPNM1, PITPNM3, PKD1, PKD1L1, PKD2, PKDREJ, PLCB2, PLCD3, PLCL1, PLCL2, PLCZ1, PLEC, PLEKHA6, PLEKHG6, PLEKHH1, PLEKHJ1, PLIN4, PLIN5, PLPPR5, PLSCR2, PLXNB2, PLXNB3, PNMA3, PNMA6A, PNMA6E, PNPLA7, POC5, POGZ, POLA1, POLD1, POLDIP2, POLG, POLR1G, POLR2A, POLR2B, POLR3B, POM121C, POTEB3, POTEF, POTEJ, POU3F2, POU4F1, POU4F2, POU4F3, POU5F1B, POU6F1, PPARGC1A, PPFIA1, PPFIA4, PPM1B, PPM1J, PPM1M, PPP1CC, PPP1R14B, PPP1R18, PPP1R42, PPP2R1A, PPP2R2B, PPP2R3B, PPP2R5A, PRAF2, PRAG1, PRAMEF10, PRAMEF11, PRAMEF12, PRAMEF15, PRAMEF17, PRAMEF18, PRAMEF19, PRAMEF20, PRAMEF33, PRAMEF7, PRAMEF8, PRAMEF9, PRB3, PRDM9, PRKAR1B, PRKCD, PRKCG, PRKCI, PRKCSH, PRKDC, PRKRA, PROB1, PROC, PRPF31, PRPF40A, PRPF8, PRR22, PRR23A, PRSS1, PRSS2, PRSS3, PRSS36, PRSS8, PRUNE2, PSENEN, PTBP3, PTCH1, PTEN, PTGES3, PTMA, PTOV1, PTPN20, PTPN21, PTPRC, PTPRF, PTPRK, PTPRO, PTPRT, PXMP4, PZP, QRICH1, QRICH2, QSOX1, R3HDM1, RAB14, RAB20, RAB42, RABEP1, RAD18, RADIL, RAI1, RALGAPB, RANGAP1, RAPGEF6, RASAL2, RASSF2, RASSF5, RBBP5, RBBP8, RBFOX2, RBM27, RBM42, RBM6, RBMXL3, RBPJL, RC3H1, RCAN1, REDIC1, REG3A, REL, RELN, RELT, REPIN1, RGN, RGPD3, RGS22, RGSL1, RHBDF2, RHOBTB3, RIC1, RIMBP3, RIMBP3B, RIN2, RIOK3, RNASEL, RNF10, RNF111, RNF113B, RNF146, RNF168, RNF19A, RNF19B, RNF213, RNF24, RNF43, RO60, ROBO2, ROCK1, ROS1, RP1, RP1L1, RPL14, RPL15, RPL22, RPS11, RPS6KA2, RPS6KC1, RRBP1, RRP12, RSPH6A, RSPH9, RSPO2, RTBDN, RTEL1, RTL5, RTTN, RUNDC3A, RUNDC3B, RUSC2, RXFP4, RXRG, RYR1, RYR3, S1PR1, SACK1C, SACK1H, SALL3, SAMD1, SAMD12, SAMD15, SATB1, SBF2, SCGB1C2, SCO1, SCRIB, SCUBE1, SDK2, SEC23A, SEC23B, SEC24D, SEC31A, SEC63, SECISBP2, SELENOM, SELL, SEMA5B, SENP7, SERPINB2, SERTAD4, SESN3, SETD1B, SETD5, SGSM2, SH2B1, SH3BP2, SH3BP4, SH3RF2, SH3TC1, SHANK1, SHANK3, SHISA6, SHROOM2, SIK2, SIK3, SIN3B, SIPA1L2, SIX3, SKIDA1, SLAMF1, SLBP, SLC12A2, SLC12A4, SLC15A4, SLC16A11, SLC17A1, SLC17A2, SLC19A1, SLC19A2, SLC25A10, SLC25A36, SLC25A41, SLC26A4, SLC26A7, SLC28A3, SLC2A13, SLC34A3, SLC35C1, SLC35F3, SLC38A1, SLC38A6, SLC38A7, SLC3A2, SLC44A1, SLC44A2, SLC45A2, SLC46A1, SLC6A1, SLC6A14, SLC6A15, SLC6A7, SLC71A1, SLC7A2, SLC8A1, SLC9A2, SLC9A4, SLITRK5, SMAD6, SMAD7, SMAD9, SMARCA2, SMARCA5, SMARCAD1, SMARCC2, SMC2, SMC3, SMC5, SMG1, SMO, SMOC1, SMOX, SNRNP35, SNRNP70, SNX29, SNX33, SORBS3, SORCS1, SORCS2, SORT1, SOS1, SOWAHA, SOX8, SPANXB1, SPANXC, SPANXD, SPATA31A1, SPATA31A3, SPATA31A5, SPATA31H1, SPATA9, SPDYE16, SPDYE5, SPEG, SPEM1, SPHKAP, SPOCK1, SPRED3, SPRR2D, SPTAN1, SPTB, SPTBN1, SRC, SREBF2, SRRT, SSBP2, STAC2, STAP1, STARD9, STAT3, STAT5A, STK17A, STK26, STK32C, STK39, STOX2, STRN3, STT3B, STX1A, SULF2, SULT1A1, SUN2, SUPT20HL1, SVOP, SWAP70, SYCE2, SYN1, SYN2, SYNGAP1, SYNJ1, SYNPO2, SYT12, SZT2, TAF1, TANC2, TAOK2, TAS2R19, TAS2R31, TBC1D2B, TBC1D30, TBC1D3B, TBC1D3F, TBC1D3I, TBC1D8, TBCK, TBL1Y, TBP, TBXAS1, TCERG1, TCHH, TCIRG1, TCL1B, TCN1, TCP11X2, TDG, TDRD1, TDRD6, TECTA, TELO2, TENM4, TENT5A, TESPA1, TET3, TEX101, TFAP2A, TFCP2, TFEC, TGFBR3, TGFBR3L, THG1L, THOC1, TIAM2, TIMCC, TIMELESS, TIMM23B, TIMM50, TJP2, TLE1, TLN2, TMCC1, TMEM132B, TMEM132D, TMEM14C, TMEM174, TMEM247, TMEM255A, TMEM26, TMEM266, TMEM39B, TMEM8B, TMPRSS11D, TMPRSS11E, TMPRSS11F, TNFRSF11A, TNFRSF11B, TNFSF12, TNK2, TNPO3, TNR, TNRC6A, TNRC6B, TNRC6C, TNS1, TNXB, TONSL, TOPORS, TP53BP2, TRAPPC14, TRH, TRIM11, TRIM23, TRIM38, TRIM51, TRIM59, TRIM64B, TRIO, TRIP10, TRMO, TRPC1, TRPM2, TRPM5, TRPM6, TRPM7, TRPV1, TRPV5, TRRAP, TSBP1, TSHZ3, TSNARE1, TSPAN10, TSPAN4, TSPYL1, TSPYL2, TSR1, TTBK1, TTC28, TTC39A, TTC39B, TTC9, TTK, TTN, TUBA1B, TUBA1C, TUBB2A, TUBB8, TUBGCP5, TULP1, TUT1, TUT4, TXNDC12, TXNDC2, TYW1B, UBE2K, UBE3C, UBR5, UBTF, UBXN10, UBXN2B, UGGT1, UGP2, UGT2A3, ULK1, UMODL1, UNC13D, UNC45B, UNC79, URB2, URI1, USF3, USH2A, USHBP1, USO1, USP14, USP17L17, USP21, USP36, USP48, USP49, USP9X, USP9Y, UTP14A, UTP20, UTY, VCX, VCX3A, VDR, VEZF1, VGLL1, VIT, VPS13A, VPS13B, VPS13C, VPS13D, VPS37D, VSIG10L, VWA3A, VWF, WASHC2A, WBP2NL, WDCP, WDFY3, WDR31, WDR47, WDR49, WDR5, WDR77, WDR81, WDR87, WDTC1, WFIKKN2, WIPF2, WIPI1, WNK2, WNK4, WNT7B, WRAP53, XIRP1, XIRP2, XKR3, XKR6, XRN2, XYLT2, YBX1, YIF1B, YY1, ZAN, ZBTB1, ZBTB7C, ZC3H12D, ZC3H14, ZC3H18, ZC3H6, ZC3HAV1, ZCCHC2, ZDBF2, ZDHHC15, ZDHHC17, ZFHX2, ZFHX3, ZFP28, ZFPL1, ZFPM1, ZFYVE9, ZIC1, ZKSCAN3, ZMIZ2, ZMYM2, ZMYM3, ZNF112, ZNF142, ZNF169, ZNF180, ZNF185, ZNF19, ZNF205, ZNF227, ZNF26, ZNF280C, ZNF281, ZNF285, ZNF296, ZNF316, ZNF318, ZNF365, ZNF407, ZNF423, ZNF425, ZNF441, ZNF451, ZNF462, ZNF469, ZNF518B, ZNF521, ZNF547, ZNF551, ZNF552, ZNF556, ZNF567, ZNF575, ZNF581, ZNF592, ZNF605, ZNF608, ZNF653, ZNF687, ZNF696, ZNF697, ZNF705B, ZNF71, ZNF714, ZNF717, ZNF721, ZNF750, ZNF786, ZNF84, ZNF846, ZNF853, ZNF862, ZNF878, ZNF99, ZNG1E, ZNRF1, ZSCAN5A, ZSWIM6, ZXDC, ZYX, ZZEF1

Column: 41598_2022_24211_MOESM3_ESM.xlsx-Both_E2_upregulated-Supplemental_Table_S1_Differentially_Expressed_Genes
Caption: (4) genes that are specific to Ishikawa (n = 1570) (Fig. 4c, Supplemental Table **S1**)  Supplementary Table S1
Genes (113): ABCE1, ABHD11, ALPG, AMOTL2, ARHGAP26, ARL4D, BAG5, BAZ1A, BHLHE40, BRI3BP, BRIX1, CA2, CA8, CARD10, CCDC146, CCND1, CCT2, CCT5, CCT6A, CDC25A, CEBPB, CILP, COBL, DDX21, DHX37, DKC1, DUSP2, EBNA1BP2, EPB41L2, ESPN, ETF1, FAM8A1, FZD5, GCNT1, GNL3, GSAP, GTPBP4, HEATR1, HES2, HK2, HNRNPAB, HR, HSD11B2, HSPH1, IGF1R, IGFBP4, IL17RB, IL6R, KDM7A, MFAP3L, MICAL2, MN1, MRTO4, NARS2, NCOA4, NOLC1, NOP14, NOP16, NPAS3, NRCAM, NRIP1, NRP2, ODC1, PES1, PGR, PIM1, PLPP3, POC1B, PRKAG2, PRR5L, PUM3, PUS7, PXK, QSOX2, RBBP7, RBM24, RDH10, RDX, RGS10, RHOU, RINT1, RIOK1, RPF2, RRAS2, RRP1, RRP12, RRS1, SLC1A5, SLC25A36, SLC30A1, SLC39A14, SLC39A8, SLC3A2, SLC7A5, SLIT3, SPATA13, STX18, TAF13, TASOR2, TCP1, TFCP2L1, TIPARP, TNFRSF10A, TRIM25, TRIM36, TRPC6, TSKU, TSR1, UTP18, UTP20, WDR3, WDR43, ZNF639
